Paper: PMC8798653
Source: Rummagene, which extracts columns of genes from supplementary tables. Genes are given as human symbols even where the study used another organism, and not in the table's order.

Column: tcr-10-05-2055.nxml--Seq_ID
Caption: Forty lncRNAs and 40 mRNAs with the most significant differential expressions are summarized in **Table 2**  Top 20 up and down expressed mRNAs in microarray analysisXLOC_001575TRIM49RFTN2PRO2214AKAP14OR1A1PNPLA4XLOC_011088LOC57399CYB5BLEFTY1MAGEE2VRTNCCDC42HMGCS2LOC285178NHLH1UCP2NEXNMIPS100ZCXorf66HBEGFCCDC36ZNF699C9orf150GPCPD1LOC728099XLOC_l2_013124DMGDHPPP1R15AXLOC_002346GADD45BCAPN5GDF15RANBP3LMRGPRX4LCE2BLOC100131129OR5W2
Genes (31): AKAP14 CAPN5 CCDC42 CXorf66 CYB5B DMGDH GADD45B GDF15 GPCPD1 HBEGF HMGCS2 IHO1 LCE2B LEFTY1 LURAP1L MAGEE2 MIP MRGPRX4 NEXN NHLH1 OR1A1 OR5W2 PNPLA4 PPP1R15A RANBP3L RFTN2 S100Z TRIM49 UCP2 VRTN ZNF699
